Paper: PMC6008220
Source: Rummagene, which extracts columns of genes from supplementary tables. Genes are given as human symbols even where the study used another organism, and not in the table's order.

Column: v1.xml-Table_2-Unnamed_0
Genes (10): BATF3, ID2, IFNGR1, IL12B, IL12RB2, IRF4, IRF5, NFATC1, RELT, RUNX2
